Gene lists read by software from the paper's tables and supplementary files (Rummagene). Names were converted to human gene symbols, whatever the organism studied; row order is not kept.

Genes (1578): AARS1, AARS2, AATF, ABCB6, ABCE1, ABCF1, ABHD10, ACACA, ACADM, ACADSB, ACADVL, ACAT1, ACBD3, ACIN1, ACLY, ACO2, ACOT7, ACOT9, ACR, ACSL3, ACSL4, ACSL5, ACTA2, ACTBL2, ACTG1, ACTN1, ACTN2, ACTN3, ACTN4, ACTR2, ACTR3, ADAM15, ADAM17, ADAR, ADD1, ADGRF1, ADRM1, ADSL, ADSS2, AFG2A, AFG3L2, AFTPH, AGAP3, AGK, AGO1, AGO3, AGPAT2, AGPAT5, AGPS, AHCY, AHNAK, AIFM1, AIMP1, AK2, AKAP11, AKAP12, AKAP8, AKAP8L, ALDH18A1, ALDH1A2, ALDH1A3, ALDH3A2, ALDH3B1, ALDH7A1, ALDH9A1, ALDOA, ALDOC, AMFR, AMOTL2, ANKFY1, ANP32A, ANP32E, ANXA1, ANXA11, ANXA2, ANXA3, ANXA4, ANXA5, ANXA6, AP1B1, AP1M2, AP2A1, AP2A2, AP2B1, AP2M1, AP3S1, APEH, APMAP, APOBEC3F, APRT, ARCN1, ARF3, ARF4, ARFGEF2, ARHGDIA, ARL1, ARL6IP4, ARPC1B, ARPC2, ARPC4, ASCC3, ASNS, ASPH, ATAD3A, ATAD3B, ATIC, ATL3, ATP1A1, ATP1B1, ATP2A1, ATP2A2, ATP2B1, ATP2B4, ATP2C1, ATP5F1A, ATP5F1B, ATP5F1C, ATP5F1D, ATP5PB, ATP5PO, ATP6V0A1, ATP6V0D1, ATP6V1A, ATP6V1B2, ATP6V1E1, ATP6V1G1, ATXN10, ATXN2, ATXN2L, AUP1, AZGP1, BAG2, BAG3, BAG6, BCLAF1, BDH1, BIRC2, BIRC6, BLMH, BLVRB, BMS1, BOP1, BPIFB1, BRAT1, BSG, BTAF1, BUB3, BYSL, BZW1, BZW2, C11orf98, C1QBP, C1orf226, C6orf120, C8orf33, CACNA2D2, CACYBP, CAD, CALCOCO2, CALM2, CALR, CALU, CAMK2B, CAMK2D, CAND1, CANX, CAP1, CAPG, CAPN1, CAPRIN1, CAPZA1, CAPZA2, CAPZB, CARS1, CASK, CAT, CAVIN1, CBR4, CBX3, CCAR2, CCDC34, CCDC47, CCDC6, CCDC88C, CCDC9, CCNY, CCNYL1, CCT2, CCT3, CCT4, CCT5, CCT6A, CCT6B, CCT7, CCT8, CD109, CD44, CD55, CD58, CDC37, CDC42BPA, CDC42BPB, CDC42EP1, CDCP1, CDIPT, CDK1, CDK5RAP3, CDS2, CDSN, CEBPB, CEP70, CFL1, CHCHD2, CHCHD3, CHCHD6, CHD4, CHD5, CHMP4B, CHP1, CHPF, CHTOP, CIAO2B, CKAP4, CKB, CKMT1A, CLDN12, CLIC1, CLINT1, CLPB, CLPP, CLPTM1, CLPX, CLTC, CNDP2, CNOT1, CNOT12, CNOT2, CNPY2, COPA, COPB1, COPB2, COPG1, COPS3, COPS4, COQ8A, CORO1B, CORO1C, CORO2A, COX4I1, COX5A, COXFA4, CPA4, CPNE1, CPNE3, CPOX, CPS1, CPSF1, CPSF6, CPT1A, CPT2, CREB1, CRYBG3, CSDE1, CSE1L, CSNK1A1, CSNK1A1L, CSNK1G2, CSNK1G3, CST6, CTBP2, CTDSP1, CTNNA1, CTNNA3, CTNNB1, CTNND1, CTPS1, CTTN, CUL1, CUL3, CUL5, CYB5B, CYB5R3, CYC1, CYCS, CYFIP1, CYP24A1, CYRIB, DAAM1, DAD1, DAP3, DARS1, DAZAP1, DBN1, DCAF1, DCAF15, DCBLD2, DCK, DCTN2, DCTN4, DDB1, DDI2, DDOST, DDRGK1, DDX1, DDX17, DDX18, DDX19A, DDX21, DDX27, DDX39A, DDX3X, DDX3Y, DDX42, DDX46, DDX47, DDX5, DDX54, DDX56, DDX6, DECR1, DEFB130A, DEK, DHX15, DHX30, DHX9, DIABLO, DIAPH1, DIS3, DLAT, DLD, DLST, DMBT1, DNAAF5, DNAJA1, DNAJA2, DNAJA3, DNAJB1, DNAJB11, DNAJB12, DNAJB2, DNAJB4, DNAJB6, DNAJC13, DNAJC16, DNAJC3, DNAJC7, DNAJC9, DNM2, DOCK7, DPM1, DRG1, DSG2, DSTN, DTD1, DYNC1H1, DYNC1I2, DYNC1LI1, DYNC1LI2, E2F7, EARS2, ECH1, ECI1, ECM1, ECPAS, EDC4, EEA1, EEF1A1, EEF1B2, EEF1D, EEF1G, EEF2, EEPD1, EFHD2, EFR3A, EFTUD2, EGFR, EHBP1L1, EHD1, EHD4, EIF2A, EIF2AK3, EIF2S1, EIF2S2, EIF2S3B, EIF3A, EIF3B, EIF3C, EIF3D, EIF3E, EIF3F, EIF3G, EIF3H, EIF3K, EIF3L, EIF3M, EIF4A1, EIF4A2, EIF4A3, EIF4B, EIF4G1, EIF4G2, EIF5B, EIF6, ELAVL1, ELP1, EMD, EMG1, ENDOD1, ENO1, ENO3, EPB41L1, EPB41L2, EPB41L5, EPCAM, EPHA2, EPPK1, EPRS1, EPS8, ERCC2, ERICH5, ERLIN1, ERLIN2, ERO1A, ERP29, ESD, ESRP1, ESRP2, ESYT1, ESYT2, ETF1, ETFA, ETFB, ETHE1, EVPL, EWSR1, EXOC4, EXOSC6, EXOSC9, EZR, F5, FAF2, FAM120A, FANCD2, FANCI, FARP1, FARSA, FARSB, FASN, FASTKD1, FAT1, FBL, FDXR, FEN1, FGR, FH, FHL1, FHL2, FIGNL1, FIS1, FKBP4, FKBP8, FLII, FLNA, FLNB, FLNC, FLOT1, FLOT2, FMNL2, FOXG1, FSCN1, FTSJ3, FUBP1, FUBP3, FUS, FXR1, FXR2, FYN, G3BP1, G6PD, GAA, GANAB, GAPDH, GAPVD1, GART, GCDH, GCN1, GDI1, GDI2, GEMIN4, GEMIN5, GET3, GET4, GFPT1, GFUS, GGCT, GHITM, GIGYF2, GIPC1, GLG1, GLIPR2, GLO1, GLUD1, GMPS, GNA11, GNA13, GNAI1, GNAI2, GNAI3, GNAQ, GNAS, GNB1, GNB2, GNG12, GOT1, GOT2, GPAT3, GPAT4, GPD2, GPHN, GPI, GPRC5A, GPRC5C, GPRIN1, GPSM2, GPX1, GRTP1, GSN, GSR, GSS, GSTK1, GSTO1, GSTP1, GTPBP4, H1-0, H1-1, H1-10, H1-2, H2AC12, H2AZ2, H2BC3, H2BC9, H3C15, H4C1, HACD3, HACL1, HADHA, HADHB, HARS1, HAT1, HAX1, HBB, HCFC1, HCK, HDAC2, HDGFL2, HDLBP, HEATR1, HEATR6, HELZ, HGS, HIBADH, HIC2, HIP1, HK1, HK2, HLA-A, HLA-B, HLTF, HM13, HMGA1, HMGB1, HMGB3, HNRNPA1, HNRNPA1L2, HNRNPA2B1, HNRNPA3, HNRNPAB, HNRNPC, HNRNPCL2, HNRNPD, HNRNPDL, HNRNPF, HNRNPH1, HNRNPH2, HNRNPH3, HNRNPK, HNRNPL, HNRNPLL, HNRNPM, HNRNPR, HNRNPU, HNRNPUL1, HNRNPUL2, HP1BP3, HPF1, HRAS, HSD17B10, HSD17B11, HSD17B12, HSD17B4, HSP90AA1, HSP90AB1, HSP90B1, HSPA1B, HSPA1L, HSPA2, HSPA4, HSPA4L, HSPA5, HSPA8, HSPA9, HSPB1, HSPBP1, HSPD1, HSPE1, HSPH1, HUWE1, HYCC2, HYOU1, IARS1, IARS2, IDE, IDH1, IDH3A, IDH3B, IGF2BP2, IGF2BP3, ILF2, ILF3, IMMT, IMP3, IMP4, IMPA1, IMPDH2, INPP5A, INTS3, INTS4, IPO4, IPO5, IPO7, IPO8, IPO9, IQGAP1, ISYNA1, ITGA3, ITGA6, ITGAV, ITGB1, ITGB4, ITPR3, ITPRID2, JAK1, JCHAIN, KARS1, KGD4, KHSRP, KIF23, KIF5A, KIF5B, KPNA2, KPNB1, KRAS, KRT78, KRTCAP2, KTN1, LAD1, LAMTOR1, LANCL1, LAP3, LARP1, LARP4B, LARS1, LARS2, LASP1, LAT2, LCN2, LDHA, LDHB, LEMD2, LETM1, LGALS1, LGALS3, LGALS3BP, LGALS8, LIG3, LIMA1, LIME1, LIN7C, LLGL1, LLGL2, LMAN1, LMNA, LMNB1, LMNB2, LONP1, LPCAT4, LRBA, LRPPRC, LRRC1, LRRC47, LRRC59, LRRFIP1, LSM12, LSR, LTA4H, LTBP3, LTF, LUC7L2, LUC7L3, LYN, LYZ, MACF1, MACROH2A1, MAGEB2, MAGED1, MAGED2, MAGT1, MAIP1, MALT1, MAN1B1, MANBA, MAP3K20, MAP4, MARCKS, MARCKSL1, MAT2A, MAT2B, MATR3, MBOAT7, MCM2, MCM3, MCM5, MCM6, MCM7, MDH1, MDH2, ME1, ME2, MEGF8, MELTF, METAP1, METAP2, MFGE8, MIB1, MIMS1, MISP, MKKS, MLEC, MLF2, MMS19, MOB1B, MOB2, MOGS, MOV10, MPRIP, MROH1, MROH6, MRPL1, MRPL11, MRPL12, MRPL13, MRPL15, MRPL22, MRPL27, MRPL37, MRPL39, MRPL4, MRPL43, MRPL46, MRPL49, MRPL58, MRPS18B, MRPS2, MRPS21, MRPS22, MRPS23, MRPS27, MRPS31, MRPS7, MRTO4, MSH2, MSH6, MSI2, MSLN, MSN, MST1R, MTAP, MTHFD1, MTHFD1L, MTHFD2, MTO1, MTOR, MTREX, MTX1, MTX2, MTX3, MUC5B, MVP, MYADM, MYBBP1A, MYG1, MYH10, MYH14, MYH9, MYL1, MYL12A, MYL6, MYO18A, MYO19, MYO1B, MYO1C, MYO1D, MYO1E, MYO1G, MYO5A, MYO5B, MYO6, MYOF, NAA15, NACA, NAMPT, NANS, NAP1L1, NAP1L4, NARS1, NASP, NAT10, NAV3, NBR1, NCBP1, NCCRP1, NCKAP1, NCLN, NCOA5, NCSTN, NDRG1, NDUFA13, NDUFB10, NDUFB4, NDUFS1, NDUFS3, NDUFS7, NDUFS8, NDUFV1, NDUFV2, NELFE, NEU3, NFKB2, NHERF1, NHLRC2, NIBAN1, NIBAN2, NIPSNAP2, NLRP7, NME1, NME2, NME3, NMT1, NOC3L, NOL11, NOL6, NOMO3, NONO, NOP14, NOP2, NOP56, NOP58, NPEPPS, NPM1, NQO1, NRAS, NRF1, NSF, NSFL1C, NSUN2, NSUN5, NT5E, NUCLEOLIN, NUDC, NUDT21, NUDT5, NUMA1, NUP107, NUP160, NUP205, NUP210, NUP35, NUP93, NXF1, NXN, OAT, OBI1, OCIAD1, OGA, OGDH, OGDHL, OGFR, OLA1, OPA1, OS9, OSBPL8, OTUB1, OTUD6B, OXCT1, P4HA1, P4HB, PA2G4, PABPC1, PABPC4, PABPN1, PACSIN3, PAFAH1B1, PAFAH1B3, PAICS, PALD1, PALM, PALM3, PANK4, PAPSS1, PARK7, PARP1, PARP4, PAXX, PC, PCBP1, PCBP2, PCK2, PCNA, PDCD11, PDCD6IP, PDE8A, PDHA1, PDHB, PDIA3, PDIA4, PDIA6, PDLIM5, PDP1, PDPR, PDXDC1, PEBP1, PEF1, PELO, PFAS, PFDN2, PFKL, PFKP, PFN1, PGAM1, PGAM5, PGD, PGK1, PGLS, PGM1, PGRMC2, PHB1, PHB2, PHGDH, PHLDA2, PI4KA, PIK3C2A, PIP, PKM, PKP2, PKP3, PLAA, PLCD1, PLCD3, PLD1, PLD2, PLEC, PLIN3, PLOD1, PLOD3, PLXNB2, PMPCA, PMPCB, PNP, PNPLA6, POF1B, POLR1C, POLR1G, POLR2A, POLR2B, POLR2E, POLR2H, POLRMT, PON2, PPAT, PPIA, PPIB, PPL, PPM1A, PPM1G, PPP1CC, PPP1R13L, PPP1R16A, PPP1R9B, PPP2CA, PPP2R1A, PPP2R2A, PPP2R5D, PPP3CA, PPP3CB, PPP4C, PPP6R1, PPP6R3, PRDX1, PRDX2, PRDX3, PRDX4, PRDX5, PRDX6, PRKAA1, PRKAR1A, PRKAR2A, PRKCSH, PRKDC, PRMT1, PRMT5, PRPF19, PRPF31, PRPF4, PRPF8, PRPSAP1, PRRC2A, PRSS2, PRSS3, PRSS8, PSAT1, PSMA1, PSMA2, PSMA3, PSMA4, PSMA5, PSMA6, PSMA7, PSMA8, PSMB1, PSMB2, PSMB3, PSMB4, PSMB5, PSMB6, PSMB7, PSMC1, PSMC2, PSMC3, PSMC4, PSMC5, PSMC6, PSMD1, PSMD11, PSMD12, PSMD13, PSMD14, PSMD2, PSMD3, PSMD4, PSMD5, PSMD6, PSMD7, PSMD8, PSME1, PSME2, PTBP1, PTCD3, PTGES2, PTS, PUF60, PUM1, PUM2, PWP2, PYCR1, PYGB, PYGL, QSOX2, RAB11B, RAB13, RAB14, RAB18, RAB1A, RAB25, RAB2A, RAB2B, RAB35, RAB5C, RAB6A, RAB7A, RAC1, RAC2, RAC3, RACK1, RAD23B, RAI14, RALA, RALB, RAN, RANBP1, RANBP2, RANGAP1, RAP1A, RAP2B, RARS1, RBBP7, RBM10, RBM14, RBM28, RBM39, RBM8A, RBMS2, RBMX, RCC1, RCE1, RCL1, RCN1, RDX, RFC2, RFC3, RFTN1, RGS19, RIOK3, RNF166, RNF170, RNF31, RNH1, RNPS1, RO60, ROCK2, RP2, RPA1, RPAP1, RPL10, RPL10A, RPL11, RPL12, RPL13, RPL14, RPL15, RPL17, RPL18, RPL19, RPL21, RPL22, RPL22L1, RPL23, RPL23A, RPL24, RPL26, RPL26L1, RPL27, RPL27A, RPL28, RPL29, RPL3, RPL30, RPL31, RPL32, RPL34, RPL35, RPL35A, RPL4, RPL5, RPL6, RPL7, RPL7A, RPL7L1, RPL8, RPL9, RPLP0, RPLP2, RPN1, RPN2, RPRD1A, RPRD1B, RPS10, RPS11, RPS13, RPS14, RPS15, RPS15A, RPS16, RPS18, RPS19, RPS2, RPS20, RPS21, RPS23, RPS24, RPS25, RPS26, RPS27, RPS27L, RPS28, RPS3, RPS3A, RPS4X, RPS4Y1, RPS4Y2, RPS6, RPS8, RPS9, RPSA, RPTOR, RRAS, RRAS2, RRBP1, RRM1, RRP12, RRP9, RSL1D1, RSPRY1, RTCB, RTN4, RTRAF, RUSF1, RUVBL1, RUVBL2, S100A14, S100A16, SACK1H, SACM1L, SAFB, SAMHD1, SAMM50, SAR1A, SARM1, SARS2, SART1, SART3, SBSN, SCAMP3, SCARB1, SCD, SCFD1, SCRIB, SCYL2, SDF2L1, SDF4, SDHA, SEC13, SEC16A, SEC22B, SEC23A, SEC24C, SEC61A1, SEC61B, SEL1L, SERBP1, SERPINB1, SERPINB6, SERPINH1, SET, SF3A1, SF3B1, SF3B2, SF3B3, SF3B4, SF3B6, SFN, SFPQ, SFXN1, SFXN2, SFXN3, SGPL1, SGTA, SH3BP4, SHMT1, SHTN1, SIPA1, SKP1, SLC16A1, SLC16A3, SLC1A5, SLC25A1, SLC25A10, SLC25A11, SLC25A12, SLC25A13, SLC25A22, SLC25A3, SLC25A33, SLC25A4, SLC25A46, SLC25A5, SLC25A6, SLC2A1, SLC35B2, SLC38A10, SLC38A2, SLC39A11, SLC39A14, SLC3A2, SLC67A1, SLC7A5, SMAD9, SMARCA4, SMARCA5, SMARCAD1, SMARCE1, SMC1A, SMC2, SMC3, SMC4, SMPDL3B, SMU1, SNAP23, SND1, SNRNP200, SNRPA, SNRPB, SNRPB2, SNRPD1, SNRPD2, SNRPE, SNU13, SNX5, SOD1, SORD, SORL1, SPAG9, SPCS2, SPECC1L, SPIN1, SPRYD7, SPTAN1, SPTBN1, SPTLC1, SQOR, SQSTM1, SRC, SRP68, SRP72, SRPRB, SRRM2, SRRT, SRSF1, SRSF2, SRSF3, SRSF6, SRSF7, SRSF8, SRSF9, SSB, SSBP1, SSH1, SSH2, SSR1, SSR3, SSR4, SSRP1, ST13, STAT1, STAT3, STAU1, STAU2, STIP1, STK38, STK38L, STMN1, STOM, STOML2, STRAP, STT3A, SUB1, SUCLG2, SUMO3, SUN2, SUPT16H, SUPT5H, SUPT6H, SURF1, SURF4, SVIL, SYMPK, SYNCRIP, SYNGR2, SYNRG, SYPL1, SYT7, TAF15, TALDO1, TARDBP, TARS1, TBC1D15, TBC1D9B, TBCB, TBCD, TBK1, TBL2, TBL3, TBR1, TCERG1, TCF25, TCOF1, TCP1, TEAD1, TECR, TELO2, TENT5A, TERF2, TERF2IP, TES, TFAM, TFCP2, TFG, TFRC, THOC2, THOP1, THRAP3, TIAL1, TIMM21, TIMM23, TIMM44, TIMM50, TIMM8A, TJP1, TKFC, TKT, TLN1, TLN2, TM9SF1, TMCO1, TMED10, TMED4, TMEM109, TMEM131, TMEM165, TMEM33, TMOD3, TMPO, TMT1B, TMX1, TOMM22, TOMM70, TOP1, TOP2A, TOP2B, TOR1AIP1, TPCN2, TPD52L2, TPI1, TPM1, TPM2, TPM3, TPM4, TPR, TRA2A, TRAF2, TRAP1, TRIM21, TRIM25, TRIM28, TRIM38, TRIM65, TRIM72, TRIP12, TRIP13, TRMT1L, TSLIG3A, TSLIG3B, TSR1, TTC19, TTC27, TTC7A, TTC7B, TTLL12, TUBA1C, TUBA4A, TUBAL3, TUBB, TUBB2A, TUBB2B, TUBB3, TUBB4B, TUBB6, TUFM, TWF1, TXN, TXNDC5, TXNRD1, U2SURP, UBA1, UBA2, UBA5, UBA52, UBA6, UBAC2, UBAP2L, UBE2NL, UBE3A, UBE3C, UBE4A, UBL4A, UBP1, UBR4, UBTD1, UBTF, UCHL5, UFD1, UGDH, UGGT1, UGGT2, ULBP2, UMPS, UNC45A, UPF1, UQCRC1, UQCRC2, URB2, USO1, USP10, USP11, USP14, USP15, USP44, USP5, USP7, USP9X, UTP18, UTP20, UTP25, UTP6, VAPB, VARS1, VAT1, VBP1, VCL, VCP, VCPIP1, VDAC1, VDAC2, VDAC3, VIM, VPS26A, VPS29, VPS35, VPS8, VWA8, WARS1, WDR1, WDR74, WDR77, WRNIP1, XIAP, XPC, XPNPEP1, XPO1, XPO5, XPOT, XRCC5, XRCC6, YARS1, YBX1, YBX3, YES1, YIF1A, YIF1B, YIPF5, YME1L1, YTHDC1, YTHDF2, YWHAB, YWHAE, YWHAG, YWHAH, YWHAQ, YWHAZ, YY1, ZDHHC13, ZDHHC5, ZNF140, ZNF326, ZNF574, ZNG1A, ZRANB2, ZW10, ZYX
Column: 41594_2023_1117_MOESM3_ESM.xlsx-S4_IP-MS-all-Gene_Symbol
Caption: First, ribo-seq was performed to map the translatome in the CRC cell line HCT-**1**  Supplementary Table 1. Information about each sgRNA in the library, cryptic non-canonical ORFs in HCT-116 cells, mapping between ORFs and their corresponding sgRNA species and the final list of ORFs identified as CRC dependent. P values of non-canonical ORFs predicted from ribo-seq data were determined by an unpaired Wilcoxon test implemented in Ribo-TISH. P values from the CRISPR screen for sgRNA-level differential analyses were determined by the Wald test implemented in DESeq2. P values from the differential gene expression analysis related to TCGA data were determined by an unpaired Wilcoxon test. Supplementary Table 2. Constituent peptides of SMIMP identified by non-targeted or targeted LC–MS/MS analysis. Supplementary Table 3. Information about frozen CRC tumors and matched normal colon tissues. Supplementary Table 4. List of proteins identified by AP–MS. P values from the differential gene expression analysis with TCGA data were determined by an unpaired Wilcoxon test. Supplementary Table 5. List of annotated differentially expressed protein-coding genes identified by RNA-seq in CRC cells upon sgRNA-mediated knockout of SMIMP. There were three replicates for each condition. P values were determined by the Wald test implemented in DESeq2. Supplementary Table 6. List of annotated differentially expressed protein-coding genes identified by RNA-seq in CRC cells upon shRNA-mediated knockdown of SMC1A. There were three replicates for each condition. P values were determined by the Wald test implemented in DESeq2. Supplementary Table 7. List of SMC1A ChIP–seq peaks in CRC cells. There were two replicates for ChIP–seq experiments. P values were determined based on a null model of Poisson distribution with MACS2. Supplementary Table 8. List of annotated protein-coding genes that are co-repressed by SMIMP and SMC1A, have at least one SMC1A-binding site within ±10 kb of their TSSs and are significantly downregulated in COAD compared with normal colon tissues. Supplementary Table 9. Sequences of sgRNA species, siRNA species, shRNA species, sgRNA library linker sequences and primers

Genes (21): CAPG, DDX18, DDX27, DDX47, EEPD1, EIF5B, FBL, HMGA1, LMNB2, MACROH2A1, NAP1L1, NOL6, NOP58, PAPSS1, PDCD11, PMPCA, PSAT1, RCC1, RRP12, SMC1A, USP14
Column: 41594_2023_1117_MOESM3_ESM.xlsx-S4_AP-MS-hits-TCGA-up-Gene_Symbol

Genes (125): ABCB11, AMOTL1, ANKRD53, AOX1, ARHGAP25, ATOSB, ATP8A2, AXL, B3GALT4, B3GALT5, BIRC3, C2CD2L, CADM1, CALB2, CCDC80, CCDC9B, CCN3, CCRL2, CD163L1, CD22, CDKN1A, CDKN2B, CLIC5, CLIP4, COL13A1, COL17A1, COL28A1, CORO2B, CPEB2, CPTP, CSF1R, CSMD3, DDX60L, DHRS9, DUSP1, DUSP5, EDN2, ETS1, FAM107B, FAS, FES, FGF9, FHL1, FRMD6, GBP3, GCNT4, GPR39, GREM2, H2AC6, H2BC5, H3C10, H3C6, H4C8, HDAC9, HHAT, HTR7, KCNB2, KLHDC7A, LCP1, MAOA, MAP2, MARCHF4, MEIS2, MFSD6L, MGLL, MT1E, MT2A, MVP, MYPN, NAV3, NCKAP5, NIBAN1, NLRP1, NTN4, OPTN, OSGIN1, PLCD3, PLGRKT, PRDM1, PRRG4, PRUNE2, PTPN21, QKI, RAB44, RASSF6, RIMKLB, SACK1E, SCHIP1, SCN4B, SDCBP2, SECTM1, SERTAD4, SFN, SGK1, SLAMF7, SLC25A34, SLC37A2, SLC46A3, SLC8A3, SMPD1, STYK1, SUGCT, SYNC, SYNE1, SYNE3, TCN2, TCTA, TFPI, TGFB1I1, THRB, TLR1, TLR6, TMEM106A, TMEM140, TMIE, TP53I3, TP53INP2, TSPAN1, TSPAN4, UPP1, VILL, VSIR, WNT9A, ZEB1, ZFYVE28
Column: 41594_2023_1117_MOESM3_ESM.xlsx-S8_Co-regulated-125-genes-Gene

Genes (124): ABCB11, AMOTL1, ANKRD53, AOX1, ARHGAP25, ATOSB, ATP8A2, AXL, B3GALT4, B3GALT5, BIRC3, C2CD2L, CADM1, CALB2, CCDC80, CCDC9B, CCRL2, CD163L1, CD22, CDKN1A, CDKN2B, CLIC5, CLIP4, COL13A1, COL17A1, COL28A1, CORO2B, CPEB2, CPTP, CSF1R, CSMD3, DDX60L, DHRS9, DUSP1, DUSP5, EDN2, ETS1, FAM107B, FAS, FES, FGF9, FHL1, FRMD6, GBP3, GCNT4, GPR39, GREM2, H2AC6, H2BC5, H3C10, H3C6, H4C8, HDAC9, HHAT, HTR7, KCNB2, KLHDC7A, LCP1, MAOA, MAP2, MARCHF4, MEIS2, MFSD6L, MGLL, MT1E, MT2A, MVP, MYPN, NAV3, NCKAP5, NIBAN1, NLRP1, NTN4, OPTN, OSGIN1, PLCD3, PLGRKT, PRDM1, PRRG4, PRUNE2, PTPN21, QKI, RAB44, RASSF6, RIMKLB, SACK1E, SCHIP1, SCN4B, SDCBP2, SECTM1, SERTAD4, SFN, SGK1, SLAMF7, SLC25A34, SLC37A2, SLC46A3, SLC8A3, SMPD1, STYK1, SUGCT, SYNC, SYNE1, SYNE3, TCN2, TCTA, TFPI, TGFB1I1, THRB, TLR1, TLR6, TMEM106A, TMEM140, TMIE, TP53I3, TP53INP2, TSPAN1, TSPAN4, UPP1, VILL, VSIR, WNT9A, ZEB1, ZFYVE28
Column: 41594_2023_1117_MOESM3_ESM.xlsx-S8_Co-regulated-125-genes-Symbol

Paper: PMC10716047
